Paper: PMC12648327
Gene lists read by software from the paper's tables and supplementary files (Rummagene). Names were converted to human gene symbols, whatever the organism studied; row order is not kept.

Column: au5c01224_si_001.pdf-7-C4
Genes (6): C2, NUCLEOLIN, POLR3F, POLR3G, POLR3H, SUPT20H

Column: au5c01224_si_001.pdf-9-C55
Genes (5): BBS9, C3, C4A, C7, C9
